Paper: PMC5724350
Source: Rummagene, which extracts columns of genes from supplementary tables. Genes are given as human symbols even where the study used another organism, and not in the table's order.

Column: medscimonit-23-5735.nxml--Gene_name
Caption: top 20 DEGs of DEGs-1 and DEGs-2 were separately listed in Table 2A and **Table 2B**  The top 20 DEGs of miR-34a transformed CRC samples compared to miR-34a non-transfected CRC samplesRRM2NCAPGPBKANLNNMUTMEM158CCNB1KIF11ANKRD29BUB1BLURAP1LCDC20ZWINTMAD2L1SHCBP1PRC1MND1KIF14STK39MKI67
Genes (20): ANKRD29 ANLN BUB1B CCNB1 CDC20 KIF11 KIF14 LURAP1L MAD2L1 MKI67 MND1 NCAPG NMU PBK PRC1 RRM2 SHCBP1 STK39 TMEM158 ZWINT
